Paper: PMC6805874
Source: Rummagene, which extracts columns of genes from supplementary tables. Genes are given as human symbols even where the study used another organism, and not in the table's order.

Column: 41598_2019_51459_MOESM2_ESM.xlsx-S1-Unnamed_3
Caption: Dataset 1
Genes (76): HNF1A, COL11A1, PDGFRB, PREX2, TCF7L2, PBRM1, ZNF208, MAP2K3, FGF3, KEAP1, LRFN5, ARID2, NFE2L2, NF1, FZD10, ATM, GNAS, APC, ERBB4, SLITRK1, FGF4, TSC1, KCNJ12, KIT, KRAS, IDH1, BRAF, VEGFA, EPHA7, FGFR2, PIK3R4, CBLB, RPS6KA3, CDH7, NTRK3, CPA2, PRKACA, PAK5, TP53, TSC2, ROBO2, RB1, PIK3CA, FLRT2, AXIN1, ROCK1, CCND1, CTNNA2, BAP1, PRKD1, PTEN, ALB, FGF19, HNF4A, CDH9, OTOP1, RUNX1T1, IL6ST, BRD7, ERRFI1, TDG, CTNNB1, CDKN2A, UGT1A8, AR, LRRTM1, JAK1, GLI3, TERT, ACVR2A, DCC, ARAF, ARID1A, ROBO1, IGF1R, MET

Column: 41598_2019_51459_MOESM2_ESM.xlsx-S4-Table_S4_Summary_of_detected_variants_in_27_cell-free_DNA_samples
Caption: Dataset 1
Genes (41): PIK3CA, FZD10, TP53, BAP1, PRKACA, GLI3, ATM, PRKD1, ROCK1, ROBO1, PAK5, ROBO2, CDH9, ARID2, AXIN1, ZNF208, TSC2, LRFN5, KIT, AR, TCF7L2, RPS6KA3, IL6ST, UGT1A1, PREX2, ERRFI1, CTNNB1, IGF1R, APC, CTNNA2, EPHA7, JAK1, RB1, COL11A1, ARID1A, ERBB4, DCC, ACVR2A, MET, LRRTM1, NFE2L2

Column: 41598_2019_51459_MOESM2_ESM.xlsx-S5-Table_S5_Summary_of_targeted_amplicon_sequencing_for_validation_of_25_variants_detected_in_cell-free_DNA
Caption: Dataset 1
Genes (19): LRFN5, ACVR2A, ATM, PREX2, ARID2, IGF1R, GLI3, RPS6KA3, CTNNA2, ROBO2, APC, NFE2L2, CDH9, EPHA7, ARID1A, CTNNB1, COL11A1, PAK5, TP53

Column: 41598_2019_51459_MOESM2_ESM.xlsx-S6-Table_S6_Summary_of_detected_variants_in_six_tumor_DNA_samples
Caption: Dataset 1
Genes (9): CTNNB1, GLI3, PREX2, NFE2L2, DCC, ACVR2A, TP53, PTEN, TCF7L2
